Gene lists read by software from the paper's tables and supplementary files (Rummagene). Names were converted to human gene symbols, whatever the organism studied; row order is not kept.

Genes (5): HMBS IMPDH2 LRPPRC TMEM134 ZWILCH
Column: 41598_2017_Article_17195.nxml--Gene_ID
Caption: Downregulation of monocyte IMPDH2 (β = −0.496, p = 0.004) and TMEM1**3**  Monocyte gene expression and SYNTAX score in the adult cohortβ (95% CI)HMBSIMPDH2LRPPRCTMEM134ZWILCH

Paper: PMC5714995
